Source: Rummagene, which extracts columns of genes from supplementary tables. Genes are given as human symbols even where the study used another organism, and not in the table's order.

Genes (117): ACTG1 ADAR AGRN APOL1 APOL2 APOL6 B2M BST2 CASTOR2 CD68 CD74 CDK16 CERK CHMP5 CMPK2 DDX60 DDX60L DPYSL2 DTX3L EEF1G EEF2 EIF2AK2 EPSTI1 GBP3 GSDMD GTPBP1 H1-0 HELZ2 HERC5 HERC6 HSH2D IFI16 IFI27 IFI30 IFI35 IFI44 IFI44L IFI6 IFIH1 IFIT1 IFIT2 IFIT3 IFIT5 IFITM3 IRF7 IRF9 ISG15 ISG20 LAMP3 LAP3 LGALS3BP LGMN LY6E MARCKS MOV10 MT2A MX1 MX2 MYD88 NAPA NLRC5 NT5DC2 OAS1 OAS2 OAS3 OGFR PARP10 PARP12 PARP14 PARP9 PHF11 PIK3AP1 PLAAT4 PLAC8 PLSCR1 PML PNPT1 PPDPF PPM1K PRKD2 PSMB8 PSMB9 PSME1 RAB3B RIGI RNF213 RSAD2 S100A6 SAMD9 SAMD9L SAMHD1 SCARB2 SERPING1 SHFL SHISA5 SLFN5 SP100 SP110 SPATS2L STAT1 STAT2 TAP1 TAP2 TAPBP TDRD7 TMEM140 TNFSF10 TRIM14 TRIM22 TRIM25 TRIM5 UBA7 UBE2L6 UNC93B1 USP18 XAF1 ZNFX1
Column: media-2.xlsx-Sheet1-Proliferating_cells_MDA5_946T_-_Ctrl_vs_IFNa_24_h

Genes (121): ACTG1 ADAR AGO2 AGRN APOL1 APOL2 APOL6 B2M BRI3 BST2 BTN3A2 CASTOR2 CD74 CERK CIRBP CMPK2 DDX60 DDX60L DTX3L EEF1G EEF2 EIF2AK2 EPSTI1 GBP3 GSDMD H1-0 HELZ2 HERC5 HERC6 HES4 HSH2D IFI16 IFI27 IFI30 IFI35 IFI44 IFI44L IFI6 IFIH1 IFIT1 IFIT2 IFIT3 IFIT5 IFITM3 IRF7 IRF9 ISG15 ISG20 LAMP3 LAP3 LGALS3BP LY6E MAGED1 MAX MOV10 MVB12A MX1 MX2 MYD88 NAPA NEURL1B NLRC5 NT5C3A NT5DC2 OAS1 OAS2 OAS3 OGFR PARP10 PARP12 PARP14 PARP9 PIK3AP1 PLSCR1 PML PNPT1 PPM1K PRKD2 PSMB10 PSMB8 PSMB9 PSME1 PTPRN2 RABGAP1L RIGI RNF213 RSAD2 RTL8C S100A6 SAMD9 SAMHD1 SERPING1 SHFL SHISA5 SLFN5 SP100 SP110 SPATS2L SRP9 STAT1 STAT2 STMN1 TAP1 TAP2 TAPBP TDRD7 TMEM140 TNFSF10 TRIM14 TRIM21 TRIM22 TRIM25 TRIM5 TRIM56 UBA7 UBE2L6 UNC93B1 USP18 XAF1 ZC3HAV1 ZNFX1
Column: media-2.xlsx-Sheet1-Proliferating_cells_MDA5_946T_-_Ctrl_vs_IFNa_48_h

Genes (622): ABAT ACHE ACO1 ACP2 ACTG1 ACVR1C ADAR ADCY1 ADCY2 AGO2 AGRN AGTRAP AHCY ALDH1A1 AMPD2 ANKFY1 ANXA10 ANXA6 AP1M1 APH1A APMAP APOBEC3F APOL2 APOL6 ARB2A ARFGAP2 ARFGEF3 ARL15 ARL5B ARL6IP4 ARLN ARMCX1 ARRDC3 ARX ASS1 ATF3 ATOX1 ATP5IF1 ATP5MC2 ATP5MG ATP6V0E1 ATP6V1H ATP9A ATRAID ATRNL1 ATXN2 ATXN7L3B AZI2 B2M BAHD1 BAK1 BCL6 BEX3 BIK BLTP2 BMP5 BRD2 BRD4 BRI3 BST2 BTN3A2 C12orf57 C1QL1 C4orf33 C6orf62 CACNA2D1 CADM4 CADPS CALCOCO2 CALD1 CALM3 CALR CAMK2N1 CASTOR2 CBX4 CBX5 CBX6 CCNB1IP1 CCNY CD164 CD59 CD63 CD68 CD74 CDC34 CDC42EP3 CDCP1 CDH1 CDK18 CEACAM1 CEBPZOS CELF1 CENPB CERK CFL1 CGN CHKA CHMP5 CIRBP CLCN3 CLIP3 CLN3 CLN8 CLSTN3 CLU CMPK2 CMTM4 CMTR1 CNDP2 CNIH2 CNP CNPPD1 CORO7 COX7A2L CPQ CPSF2 CREG1 CRELD1 CRYBA2 CTNND2 CTSA CTSB CTSD CTSL CTXN1 CXorf38 CYB5B DAB2IP DCC DCDC1 DCX DDX60 DDX60L DHCR7 DLG4 DNAJA1 DNASE2 DNPEP DOK6 DPH5 DPYSL2 DRAP1 DSTN DTX3L DUSP1 DYNLL2 ECE1 EDEM2 EEF1A2 EEF1B2 EEF1G EEF2 EIF1 EIF2AK2 EIF3A EIF3F EIF3H EIF3L EIF4A2 EIF4B ELL2 EMC9 ENPP2 ENTPD6 EPCAM EPHX1 EPSTI1 ERAP1 ERG28 ERGIC2 ERGIC3 ERO1B ESYT1 ETV6 EXT1 EYS EZR F10 FAM174A FARP1 FASN FBXO2 FBXO44 FBXO6 FGFR2 FKBP1B FOXP1 FXR1 G3BP2 GABRB3 GCG GLA GLRA3 GLS GLUD1 GLYATL1 GMPPB GNAQ GNS GOLT1A GPBP1 GPC6 GPR142 GPR180 GPR37 GPRC5C GPX4 GRINA GRN GSDMD GSE1 GTF2F1 GTPBP1 GYG2 H1-0 H1-10 H1-2 H2BC21 H3-3A HADHA HCN2 HDGFL3 HELZ2 HERC5 HERC6 HES1 HES4 HEXA HEXB HMGCS1 HNRNPUL1 HSD17B14 HSPA5 HSPA8 HSPD1 HSPE1 IARS2 ID1 ID3 IFI16 IFI27 IFI30 IFI35 IFI44 IFI44L IFI6 IFIH1 IFIT1 IFIT3 IFIT5 IFITM2 IFITM3 IGFBP3 IL6R IMMP1L IMMT IRAK1 IREB2 IRF7 IRF9 IRX1 ISG15 ISG20 ITGA3 ITM2B JUNB KCMF1 KDM2A KIF12 KLF4 LAMP2 LAP3 LBH LEPROTL1 LGALS3BP LGALSL LGMN LIPA LMAN2 LNPEP LRCH2 LRP11 LRRC41 LY6E M6PR MAFB MAGED1 MAGED2 MAGEF1 MAGT1 MANF MAOA MAP1B MAP2 MAP2K2 MAP3K15 MAPK3 MARCKSL1 MAX MDK MED29 METRN MGAT4B MICAL1 MIF MLF2 MOCS2 MOV10 MRFAP1L1 MT-ATP6 MT-CYB MT-ND3 MT-ND4 MT-ND5 MTCL2 MTSS2 MTURN MUC3A MVB12B MX1 MX2 MYD88 MYDGF NAPA NAV1 NBEA NCSTN NDUFA13 NDUFA9 NDUFAF8 NECAP1 NECTIN2 NEDD8 NEGR1 NEU1 NFE2L1 NHSL3 NINJ1 NKIRAS2 NLRC5 NONO NOP53 NOVA2 NRCAM NREP NRXN1 NRXN3 NSA2 NT5C3A NT5DC2 NUB1 NUCB1 OAS1 OAS3 OAZ1 OCLN ODC1 OGFR OPTN OS9 OXCT1 P2RX4 P3H3 P4HA2 PAN3 PAPSS2 PARP10 PARP12 PARP14 PARP9 PCGF5 PCMTD1 PDE4D PDIA3 PDIA5 PDIA6 PDLIM4 PDZD2 PERP PEX19 PFDN5 PFN1 PGRMC2 PHF11 PHF3 PI4KB PIK3AP1 PIM2 PITPNM2 PITRM1 PJA2 PLA1A PLPPR5 PLSCR1 PML PNPT1 PNRC1 POFUT1 PPIB PPM1K PPP1CB PPP1R15B PPP1R3B PPP1R9B PPP2R5B PPT1 PRAF2 PRDX4 PRKD1 PRKD2 PROX1 PRPF38A PSMA3 PSMA4 PSMB10 PSMB8 PSMB9 PSMC3 PSMD13 PSME1 PSMF1 PTBP3 PTK2B PTPA PTPRF PTPRN2 PTPRS QARS1 QSOX1 RAB13 RAB3B RAB4A RAB8A RABAC1 RABGAP1L RABGGTB RACK1 RAP2B RBCK1 RBM15B RCAN2 RFX3 RGS4 RIGI RIMS2 RING1 RNF11 RNF114 RNF19B RNF213 RNF31 RNF40 RNF8 RNH1 ROMO1 ROR1 RSAD2 RTRAF RUNDC3A S100A6 SAMD9 SAMHD1 SART1 SAT1 SAT2 SCARB2 SCD SCG2 SCLT1 SDHB SEC11A SEC14L1 SERF2 SERPINE2 SERPINF2 SERPING1 SERPINH1 SESTD1 SEZ6L SFPQ SGPP2 SH3RF1 SH3YL1 SHC1 SHFL SHISA5 SHROOM3 SIL1 SLC12A7 SLC25A1 SLC25A3 SLC25A5 SLC25A6 SLC26A11 SLC30A1 SLC36A4 SLC3A2 SLC43A3 SLC7A2 SLC7A8 SLFN5 SMARCA2 SMG5 SMIM32 SND1 SNRPC SNX1 SNX6 SP100 SP110 SPATC1L SPATS2L SPEN SPINT1 SPINT2 SRP9 SRPRA SRSF5 SST ST14 ST6GAL1 STAP2 STAT1 STAT2 STAT3 STAU2 STMN2 STON2 SYP SYT4 SYT7 TAF10 TAP1 TAP2 TAPBP TARBP1 TBC1D16 TDRD7 TENT5A TGFBR2 THUMPD1 TIMM10 TIMMDC1 TMA7 TMBIM1 TMED1 TMED5 TMEM109 TMEM11 TMEM140 TMEM176A TMEM50A TMEM54 TMEM62 TMEM63C TMEM9 TMSB10 TMUB1 TNFSF10 TOMM20 TOMM5 TOMM7 TRAPPC4 TRAPPC9 TRIM14 TRIM21 TRIM25 TRIM26 TRIM5 TRIM56 TRIP12 TRPT1 TSPAN3 TSPAN9 TSR3 TTC3 TTR TXNDC15 UBA52 UBA7 UBC UBE2L6 UBE2V1 UBE4B UBL3 UBXN2A UCK1 UFC1 UNC50 UNC80 UNC93B1 UQCRB URI1 USF2 USP18 USP25 USP34 VAMP8 VIM VKORC1 VMA12 VMP1 VPS25 VSTM2L VWA5B2 WDFY1 WDR13 WDR74 WEE1 XAB2 YEATS2 YKT6 YPEL5 YWHAE ZC3H15 ZC3HAV1 ZCCHC2 ZFP36 ZFP36L2 ZNF467 ZNF821 ZNFX1
Column: media-3.xlsx-Sheet1-α_cells_MDA5_627_-_Ctrl_vs_IFNa_24_h

Genes (676): ABAT ABHD12 ABHD14A ABL1 ACP2 ACTG1 ADAR ADCY1 AFF2 AFF4 AGA AGFG1 AGPAT1 AGRN AGT AGTRAP AHCY AKAP9 AKIRIN1 ALDH1A1 AMBRA1 AMOTL1 ANKFY1 ANKRD11 ANKS1A ANXA6 AP1M1 AP2A2 AP3D1 APOBEC3F APOL2 APOL6 APP ARB2A ARF1 ARF4 ARF6 ARFGAP1 ARFGEF3 ARGLU1 ARHGEF10L ARL5B ARL6IP4 ARL8A ARMCX1 ARMCX2 ARRDC3 ARX ASS1 ATF4 ATN1 ATP11B ATP5F1E ATP5MC2 ATP5MG AZI2 B2M BAZ2A BCL2L1 BCL7B BCL9L BICDL1 BIK BRD1 BRD10 BRD2 BRD4 BRPF3 BSG BST2 BTN3A2 C11orf58 C12orf57 C1QL1 C4orf33 C6orf136 C6orf62 CALD1 CALM3 CALR CAMK2N1 CAMSAP3 CASK CASTOR2 CBFA2T2 CBX6 CCDC9 CCDC92 CCNB1IP1 CCNL1 CCNL2 CD164 CD63 CD68 CD74 CD99L2 CDC37 CDC42EP3 CDH1 CDK18 CEACAM1 CELF1 CERK CGN CHD2 CHGB CHMP5 CIRBP CKB CLCN7 CLIP3 CLN3 CLSTN3 CMIP CMPK2 CMTM4 CMTR1 CNIH1 CNIH2 CNP CNPY3 COG1 COMMD6 COX17 COX4I1 COX7A2L COX7C COXFA4L3 CRAMP1 CRELD1 CRK CRMP1 CSDE1 CSNK2A2 CSTB CTNND1 CTSA CTSB CTSD CTSL CXCL16 CXorf38 CYP51A1 DAP DCDC1 DCTN4 DDRGK1 DDX24 DDX49 DDX5 DDX60 DDX60L DHCR24 DHCR7 DKK3 DNAJA1 DNAJC8 DNPEP DPH5 DPP4 DPYSL2 DSG2 DSP DTX3L DYNLL2 DZIP3 ECE1 EDEM2 EDIL3 EEF1B2 EEF1G EEF2 EIF1 EIF2AK2 EIF3F EIF3H EIF3L EIF4A2 EIF4B EIF6 ELAPOR1 ELK4 EMC7 ENO2 ENPP2 ENTPD6 EP300 EPCAM EPHX1 EPS8L2 EPSTI1 ERAP1 ERG28 ERO1A ERO1B ERP44 ESD EWSR1 EXOC2 EXOSC10 EXT1 EYS EZR FADS2 FAM53C FAR1 FBRS FBXO6 FBXW2 FBXW7 FGFR2 FKBP10 FMR1 FOXA1 FOXP1 FOXP4 FUCA1 FURIN FXYD3 GABARAP GCG GGA2 GIGYF1 GLUL GNA11 GNAQ GNB2 GNS GOLGA3 GPAT4 GPATCH2L GPBP1L1 GPKOW GPR107 GPR37 GPX3 GPX4 GRINA GRIPAP1 GRN GSK3A GSN GTF3C1 GTPBP1 GTPBP2 GUK1 GYG2 H1-0 H1-2 H2BC21 H3-3A HDAC5 HDGF HECW2 HELZ2 HERC5 HERC6 HES1 HES4 HEXB HIRA HMG20A HMGCS1 HNF4A HNRNPA2B1 HNRNPDL HNRNPL HNRNPUL1 HOOK1 HS3ST5 HSD17B10 HSD17B14 HSP90AB1 HSPA5 HTATIP2 HTRA1 HYAL2 ID1 ID4 IDS IFI27 IFI30 IFI35 IFI44 IFI44L IFI6 IFIH1 IFIT1 IFIT3 IFIT5 IFITM3 IGSF8 IMMP1L INPPL1 IP6K1 IRF9 IRX1 ISG15 ISG20 ITM2B ITPKC IWS1 JUND JUP KANSL1 KDM2A KDM5C KIF12 KIF1A KIF5B KLF4 KPNA4 KRT8 LAMP1 LAMP2 LAP3 LEMD2 LENG8 LEPROTL1 LGALS3BP LGMN LINGO1 LMO2 LNPEP LONP2 LPCAT1 LRCH2 LRCH4 LRIG3 LRPAP1 LRRC41 LRRC47 LSR LSS LUC7L2 LY6E LY6H M6PR MACROH2A2 MAFB MAGED1 MAL2 MAP2 MAP2K7 MAP7 MAPK1IP1L MAPK8IP2 MAPKAPK2 MAT2A MAX MDK MDM4 MED1 MEIS1 METRN MFAP2 MID1IP1 MLF2 MLLT6 MOV10 MPDU1 MSANTD4 MT-ATP6 MT-CO1 MT-CO2 MT-CO3 MT-CYB MT-ND3 MT-ND4 MT-ND4L MT-ND5 MTCH1 MTCH2 MTCL3 MTDH MTSS2 MUC3A MX1 MYD88 MYDGF MYO18A N4BP2L2 NAPA NCSTN NDEL1 NDST1 NDUFA13 NDUFA2 NDUFAF8 NDUFS4 NDUFS5 NECAP1 NECTIN2 NEU1 NEUROD1 NFE2L1 NFX1 NHSL3 NMT1 NOP53 NPC2 NPLOC4 NR1D2 NR4A2 NRBP1 NREP NRXN1 NSA2 NSG2 NSMCE3 NT5C3A NT5DC2 NUB1 NUCB1 OAS1 OAS3 OGFR OPTN OS9 P3H3 PAPSS2 PARP10 PARP12 PARP14 PARP9 PBX2 PCM1 PCSK1N PDIA3 PDIA5 PDIA6 PDXK PFDN5 PFN1 PGAP3 PGLS PGRMC2 PHC2 PHF1 PHF11 PHF12 PHPT1 PI4KB PIK3AP1 PITPNA PITPNM2 PKD2 PLA1A PLEKHM2 PLIN3 PLP2 PLPP3 PLSCR1 PLXNA1 PML PNPT1 PNRC1 PNRC2 POLDIP2 POLR1D POLR2A POLR2L POM121 PPIB PPM1K PPP1R15B PPP1R37 PPP2R5B PPP4C PPP6R2 PPT1 PRDX2 PRKD2 PRPF40A PRR14 PRRC2A PRSS8 PSMA3 PSMB8 PSME1 PSMF1 PSPC1 PTPN23 PTPRN2 PTTG1IP PYGO2 QARS1 QRICH1 QSOX1 RAB1A RAB3B RAB4A RAB8A RABGAP1L RABGGTB RACK1 RAD23B RANBP3 RAVER1 RBM15B RBM33 RCAN2 RCN1 RDH11 REC8 RELL1 RETREG3 RFX3 RGS4 RIGI RNF19B RNF213 RNF31 RNF4 RNF40 RNPS1 RRBP1 RSAD2 RTF1 RTN4RL2 S100A6 SACK1F SAMD9 SAMHD1 SCAMP2 SCAMP5 SCARB2 SCGN SDF4 SEC11A SEC11C SELENOK SERPINF2 SEZ6L2 SF3A2 SFXN1 SGTA SH3RF2 SH3YL1 SHFL SHISA5 SIL1 SLC12A7 SLC25A11 SLC25A3 SLC25A6 SLC30A1 SLC35F6 SLC35H1 SLC38A7 SLC7A2 SLFN5 SMAD5 SMARCB1 SMARCD1 SMG5 SMTN SNRPC SNX1 SOCS6 SP100 SP110 SPATS2L SPECC1L SPINT1 SPINT2 SQSTM1 SRCAP SREBF1 SRP68 SRRM1 SRSF3 SSR4 SSTR2 ST14 STAP2 STAT1 STAT2 STMN2 STRIP1 STRN4 STX1A STXBP1 SUMO3 SYMPK SYVN1 SZRD1 TAF7 TAP1 TAP2 TAPBP TATDN2 TBC1D9B TBCC TCF25 TDRD7 TENT5A TGOLN2 THUMPD1 TIMM44 TIMP2 TM4SF4 TM9SF2 TM9SF4 TMA7 TMBIM1 TMED1 TMED9 TMEM184B TMEM256 TMEM62 TMEM9 TMSB10 TNFSF10 TOM1L1 TOMM7 TPD52L2 TPM1 TRAK1 TRIM14 TRIM21 TRIM25 TRIM26 TRIM5 TRIM56 TRIP12 TSTD1 TXLNA TXNDC11 TXNDC15 UAP1L1 UBA52 UBA7 UBE2L6 UBE2Q2 UCK1 UFC1 UNC5C UNC93B1 UQCRB UQCRQ USP18 USP22 USP25 VEGFA VIM VPS39 VPS4A VSTM2L VTN VWA5B2 WASHC4 WIPF2 WSB2 XAB2 XIAP XKR7 YEATS2 YJU2 YKT6 YWHAG YWHAQ ZBTB4 ZC3HAV1 ZCCHC2 ZFAND3 ZFP36 ZMIZ2 ZNF264 ZNF362 ZNF544 ZNF609 ZNF638 ZNF687 ZSCAN18 ZSCAN29
Column: media-3.xlsx-Sheet1-α_cells_MDA5_627_-_Ctrl_vs_IFNa_48_h

Genes (165): ABHD16A ACP1 ACTG1 ADAR AKAP11 AKAP8 AMPD2 ANKRD40 APH1A ARPP19 ARRDC3 ASS1 ATF3 ATP5MC2 ATP6V1G1 BAHD1 BASP1 BCAM BCL2L1 BEX2 BLTP2 BRD4 BTG2 C19orf53 C1QL1 CADPS CALCOCO2 CAMK2N1 CBX6 CD81 CD99 CD99L2 CHKA CIC CLU CNPY3 COL6A2 COMMD7 CORO1B COX4I1 COX7A2 CPSF2 CYSTM1 DCAKD DHRSX DIP2C DNAJC5 DUSP1 DUSP3 ECHS1 EPM2AIP1 ERGIC2 ESYT1 ESYT2 F10 FAM222A FBXO2 FMC1 FNIP2 FUS GDF11 GNAZ GPX4 GRIPAP1 GRSF1 GTF2A2 H2AJ HEPACAM2 HEXB HSP90AB1 HSPA5 HUWE1 IARS2 IDI1 IRAK1 ISCU JAZF1 JUN JUP KIF12 KRT18 LCOR LENG8 LRP10 LRRC41 M6PR MAGED2 MAP2K2 MAP3K4 MCF2L MFAP2 MMP24OS MT-CO1 MT-CO2 MYH10 NAXE NDUFA7 NDUFC2 NDUFS5 NECAB3 NEU1 NONO NPC2 NRSN2 NUTF2 OTUB1 OTUD5 PATZ1 PCDHA4 PDZD8 PEMT PGF PKDCC PLCB4 PLP2 PLPPR1 PMPCB PNRC1 POLR1D PRDX6 PRPSAP2 PSMD11 PSMF1 RAD23A RNF208 RNH1 RTRAF SCFD1 SEC14L1 SEC24B SEC62 SEPHS2 SERF2 SERPINF2 SGTA SH3BGRL3 SLC38A7 SLC3A2 SLC7A2 SMAD2 SPCS1 SRP9 SRPRA STX1A TASOR TATDN2 TIMM17B TIMM8B TMEM59L TSKU TUBGCP2 UFM1 VWA5B2 WDFY3 WDR74 WEE1 WNK1 XBP1 YPEL5 ZC3H15 ZDHHC1 ZDHHC5 ZDHHC9 ZFHX3 ZNF821
Column: media-3.xlsx-Sheet1-α_cells_MDA5_627_-_Ctrl_vs_poly_I_C_24_h

Genes (495): ABCD3 ACADVL ACAP3 ACTB ACTR1B ADCY2 ADGRL1 AGPAT1 AKAP8 AKT1 ALDH1A1 ALPK3 AMFR AMPD2 ANAPC16 ANKLE2 ANKRD11 AP3D1 APLP1 AREL1 ARHGAP35 ARHGEF10L ARID1B ARL6IP4 ARL6IP5 ARRDC4 ASAH1 ATN1 ATP5IF1 ATP6AP2 ATP6V0E1 ATP6V1A ATP9A ATRAID B2M BAG1 BCAM BCAP31 BCAR1 BCAT2 BCL2L1 BEX4 BICDL1 BRD4 BSG BTBD1 BTBD2 BTG2 C12orf75 C19orf53 C1orf122 CACNA1H CACNA2D1 CADM4 CADPS CALM1 CALM2 CAMSAP3 CANX CAPN1 CBFA2T2 CBX6 CCDC124 CCNG1 CCNL2 CCT6A CD276 CD81 CD99 CDC42EP2 CDC50B CDH1 CDK16 CELF3 CENPB CFL1 CHD4 CHGB CHLSN CHMP4B CHPF CHPF2 CIC CKAP4 CKB CLDN7 CLK1 CLPTM1L CLSTN3 CMTM6 CNNM3 CNPY3 COL6A1 COMMD6 COMMD7 COX6C CPD CRMP1 CRTC2 CSNK1D CST3 CYB5R3 CYTH2 DCTN1 DDR1 DDRGK1 DDX3X DEAF1 DIP2C DMAC1 DMTN DNAJA1 DNAJC5 DNM2 DPP7 DRAP1 DTNA DUSP10 DUSP4 DVL1 DVL3 ECH1 EEF1A2 EEF2 EHMT1 EIF1 EIF1B EIF2S3 EIF3H EIF3L EIF4A2 EIF4B EIF4G2 EIF6 ELF3 EMC10 EMC4 ENO2 ENPP4 ENSA EPCAM EPM2AIP1 EPN1 EPS8L2 ERH ERLEC1 ERO1B ESD ETFB EVA1B FAM241B FASN FASTK FBRSL1 FGD4 FNDC3A FOS FOXA1 FOXA2 FOXO1 FOXP4 FURIN FZR1 GAA GCLM GINM1 GLS GNAI1 GNAI2 GNAO1 GNAZ GNG10 GNPTG GOLM2 GOLPH3 GPAT4 GRIA3 GRIPAP1 GRK2 GRN GSE1 GSTM3 H1-0 H1-10 H2AJ HADHA HADHB HDGF HINT1 HNRNPK HOOK1 HSD17B14 HSP90B1 HSPA5 HSPD1 HSPH1 IARS2 ID1 IDI1 IER2 IGFBP2 IGFBP5 INPPL1 INSM1 IP6K2 IQSEC1 IRAK1 IRF2BPL IRX1 IRX2 ISCU ITFG1 JUND KCNH6 KDELR2 KIF12 KIF1A KIF5C KLF4 KLF6 KRTCAP2 LAMP2 LAPTM4B LASP1 LDHB LENG8 LINGO1 LIPA LLGL2 LMNA LPCAT1 LRCH4 LRP11 LRP3 LRPAP1 LSS LTAP1 LUC7L3 LY6H LZTS3 MAFB MAN1A1 MAN2A2 MANSC1 MAP2K2 MAP3K12 MAP7 MAP7D1 MAPK13 MAPK3 MAPKAPK2 MARCHF8 MARCKS MAVS MCF2L MCFD2 MEF2A MEST MICAL1 MICOS10 MID1IP1 MIMS2 MLLT6 MLXIPL MMGT1 MMP24OS MOB1B MORF4L2 MOV10 MRTFB MT-ATP6 MT-CO1 MT-CO3 MT-CYB MT-ND1 MT-ND2 MT-ND3 MT-ND4 MT-ND4L MT-ND5 MTCH1 MTG1 MTSS2 MYH14 MYO18A NAA20 NACC1 NADK NCKAP1 NCOR2 NDFIP1 NDST1 NDUFA5 NDUFB1 NDUFB11 NDUFV3 NECTIN1 NECTIN2 NEGR1 NHERF1 NIBAN2 NME3 NOP53 NPC2 NRSN2 NUCB1 NUDC NUMA1 OAZ1 OBSL1 OCIAD1 OFD1 OSBP OTUB1 P4HB P4HTM PCED1A PCGF2 PCSK1N PDCD4 PDIA3 PDK3 PDLIM4 PEBP1 PFDN5 PGAP6 PGPEP1 PHC2 PI4KA PIGQ PKN1 PLCB4 PLD3 PLPPR2 PLPPR5 PLXNB1 PLXNB2 PNISR PNN PODXL2 POLR2G POMGNT1 PPIB PPP1R1A PPP2R3B PPP6R1 PRDX4 PRDX6 PRKAR1A PRKCSH PRRC2A PSMD10 PTMS PTPN23 PTPRN2 PTPRS QPRT RAB11A RABGGTB RAD23A RANBP3 RAP1A RASD1 RBM10 RBM39 RBM47 RBMX RCN1 REEP5 RFK RGL3 RGS4 RHBDD2 RNF11 RNF128 RNF208 RNPS1 RRBP1 RTN4RL2 SAP18 SCAF1 SCAMP4 SCARB2 SCOC SDF4 SEC11A SEC11C SERF2 SERINC1 SERPINF2 SERPINI1 SGSM3 SH3GLB1 SH3GLB2 SHC2 SKI SLC25A46 SLC25A5 SLC30A8 SLC39A11 SLC39A9 SLC7A2 SMARCB1 SMG5 SMIM30 SMIM32 SMTN SNRPB2 SNX3 SPATA20 SPCS1 SPG21 SPG7 SPINT1 SPPL2B SPTAN1 SPTBN1 SPTBN4 SPTSSB SQSTM1 SREBF2 SSR3 SST STAT6 STK25 STMP1 STT3B STX1A SUMO3 SUPT5H SYMPK SYT4 SYT7 SYVN1 TAF10 TATDN2 TBC1D9B TCEA2 TCF25 TCP1 TERF2IP TGOLN2 TIAL1 TM9SF2 TM9SF3 TMA7 TMBIM6 TMED1 TMEM126B TMEM176A TMEM259 TMEM59 TMUB1 TOB1 TPD52L2 TPRG1L TRAF4 TRAPPC5 TSPAN3 TSPAN7 TSSC4 TTC3 TTR TUBA1B TUSC3 UBA1 UBE2D3 UBL3 UBN1 UBXN6 ULK1 UNC13A UNC13B UNC5C UQCRC1 USF2 USP22 VBP1 VEGFA VIM VWA5B2 WDR6 WDR83OS WSB1 XBP1 YIPF3 YME1L1 YTHDF3 ZBTB7A ZCCHC3 ZFHX3 ZNF467 ZNF513 ZNF638 ZNF664
Column: media-3.xlsx-Sheet1-α_cells_MDA5_627_-_Ctrl_vs_poly_I_C_48_h

Genes (226): ABL1 AGO1 AKAP9 ALDH1A1 ALPK3 ANKRD10 ANO9 AP1G2 AP3D1 APLP1 ARGLU1 ARID3A ARPP19 ASH1L ASXL1 ATN1 ATP5F1B ATP5MG ATP6V0B ATP6V1G1 B2M BCAP31 BCAR1 BEX4 BRWD3 BSG BTBD2 BTG2 CADPS CALCOCO2 CAPRIN2 CBFA2T2 CBX4 CCNL2 CD59 CDCP1 CELF3 CHD4 CHD7 CHGB CHKA CLIP2 CLSTN3 CLU CNBP COA3 COL27A1 COPG1 COX16 COX6C COX7A2 COX7C CPSF2 CREBZF CSNK1E CSTB CYB5R3 DCAF8 DENND4B DIDO1 DPP7 DRAP1 DUSP1 ECHDC2 ECHS1 EEF2 EGR1 EMC10 EP300 EPS8L2 ERGIC2 FAM199X FBRSL1 FBXO2 FBXW7 FOS FOSB FOXP1 FOXP4 FUNDC1 FUS GLB1 GRIPAP1 H2AJ HECTD4 HINT1 HOOK3 HSD17B4 HSP90AB1 HSP90B1 HSPA5 ITM2B JAZF1 JUN JUND KANSL1 KIDINS220 KIF12 KIF1A KMT2C KMT2D LAMA5 LENG8 LINGO1 LIPA LLGL2 LMAN1 LRPAP1 LRRC4B LSM7 LUC7L LUC7L3 MAB21L4 MAGED2 MARCKS MCF2L MDM4 MEIS1 MEX3D MIF MT-CO1 MT-CO2 MT-ND3 MT-ND4 MT-ND6 MUS81 MYH14 MYO18A MYO1C NAA20 NCOR2 NDFIP1 NEU1 NIPBL NONO NPDC1 NR4A3 PABPC1L PAPOLA PARD3B PATJ PCED1A PCGF3 PFDN5 PI4KA PKN1 PLEC PLEKHA6 PMAIP1 PMPCB PNISR PPL PRAF2 PRDX4 PRKAR1A PROC PROX1 PRPF38A PRPS1 PRRC2A PSMB1 PSMB4 PTMS RABGAP1L RAD23A RAP1GAP2 RBM6 RERE RGL3 RIMBP2 RNF208 RNF8 RSRP1 RTRAF SACK1H SAFB SCARB2 SCGN SCP2 SEC62 SERF2 SETD5 SH3PXD2A SLC25A1 SLC25A13 SLC37A4 SLC9D1 SMAD2 SMIM26 SNRPN SNU13 SPCS1 SPG7 SPOPL SPTSSB SRF SRM SRPRA STX1A TBC1D9B TBL1X TERF2IP TIMP1 TM9SF3 TMEM175 TPM1 TRAK1 TRAPPC4 TRPT1 TSPYL4 TTR TUBGCP2 TUT4 TXNIP TZMP1 UBR4 UBXN6 UQCRQ USF2 VIL1 VPS35 WNK1 WSB1 YIPF6 ZNF292 ZNF821
Column: media-3.xlsx-Sheet1-α_cells_MDA5_627_-_Ctrl_vs_CVB3_24_h

Genes (373): ABCD3 ACADVL ACTB ACTR10 ACTR1B ADAM10 AGPAT1 AKIRIN1 ALCAM AMPD2 ANKRD13D APLP1 ARHGEF10L ARL6IP1 ARL6IP4 ARL6IP5 ARMCX3 ARX ATN1 ATP5F1D ATP5MK ATP6AP2 ATRNL1 BCAM BEX3 BMPR1A BRD4 BSG C12orf75 C19orf53 CACNA2D1 CADM4 CALM2 CALM3 CAND1 CANX CAPN1 CCNG1 CCT6A CD200 CD63 CD81 CD99 CD99L2 CDC50A CDH2 CEBPZOS CELF3 CFL1 CHLSN CHST9 CIRBP CLK1 CLOCK CMTM6 COA3 COA4 COL6A1 COMMD6 COMMD7 COPB1 CPD CPSF2 CSDE1 CST3 CUL4B CYB5R3 CYCS CYP4V2 DCAKD DDR1 DDX3X DENND4C DICER1 DNAJA1 DPH3 DST DVL1 ECH1 EEF1A2 EGFL7 EGR1 EIF1 EIF1B EIF2S3 EIF3H EIF3L EIF4A2 EIF4B EIF4G2 EIF6 ELL2 ELOB EMC10 ENO2 EPCAM ERLEC1 ERO1B ESD EVA1B FASN FASTKD2 FMC1 FNDC3A FOS FOXP4 FTH1 FURIN FUS GLS GNAI1 GNAZ GNB2 GNS GOLGA7 GOLM2 GRINA GRIPAP1 GRK2 GSTA4 H2AJ HADHB HAPSTR1 HMGCR HNRNPA2B1 HNRNPU HSD17B14 HSP90AA1 HSP90B1 HSPA1B HSPA5 HSPD1 IDS IFNAR1 INPPL1 IP6K2 IRAK1 IRX2 ISL1 ITFG1 ITM2C ITPK1 JUNB KCTD12 KIDINS220 KIF12 KIF5B KLHL42 KPNB1 LAMP2 LAMTOR3 LAPTM4A LARP4 LDHB LENG8 LINGO1 LLGL1 LLGL2 LRIG3 LRP11 LY6H MAB21L4 MAL2 MAN1A1 MAOA MAP2K2 MAP2K4 MAPK1 MAPK6 MAPRE1 MARCKS MBTPS2 MCF2L MEST METTL9 MIB1 MICOS10 MIMS2 MINK1 MKKS MKLN1 MMGT1 MMP24OS MOAP1 MOB1B MORF4L2 MPC2 MT-ATP6 MT-CYB MT-ND1 MT-ND2 MT-ND4 MT-ND4L MT-ND5 MXRA7 NAA20 NCBP3 NCKAP1 NDST1 NDUFA13 NDUFA5 NDUFC2 NECTIN2 NHERF1 NIBAN2 NIPSNAP1 NOP10 NPC2 NRCAM NRXN1 NUDC NUFIP2 OCIAD1 OTUB1 P4HA2 PAK2 PARM1 PBXIP1 PCGF5 PCSK1N PDE3B PDE4D PDIA3 PEBP1 PEMT PFDN5 PFN1 PFN2 PGLS PIGQ PJA2 PLD3 PLPPR5 PPDPF PPL PPP3R1 PRAF2 PRDX2 PRDX3 PSAP PTEN PTMS PTOV1 PTPRN2 PUM2 QPRT RAB10 RAB3IP RAB4A RABGGTB RANBP3 RAP1A RAP1GAP2 RAP2C RBM39 RBMX RC3H2 RCN1 REEP5 RFK RFX6 RHBDD2 RLIM RNF11 RNF13 ROMO1 RRAGD RRBP1 RTN3 RTN4RL1 SC5D SCAMP4 SCARB2 SCD SCG3 SCG5 SEC11A SENP6 SERPINI1 SEZ6L2 SH3GLB1 SH3YL1 SHISA5 SLC22A17 SLC25A33 SLC25A46 SLC25A5 SLC26A11 SLC29A4 SLC30A8 SLC30A9 SLC36A4 SLC39A11 SMARCA2 SMARCB1 SMIM10L1 SMIM19 SMIM30 SMIM32 SNRPN SNX1 SNX3 SOCS5 SPG21 SPOCK3 SPTLC2 SPTSSB SQSTM1 SRSF3 SSR3 SST ST13 STMP1 STT3B SUCO SYT4 SYT7 TAF9 TBC1D9B TBL1XR1 TCF25 TCTN1 TERF2IP TGOLN2 TIMCC TIMM9 TLK1 TM9SF2 TM9SF3 TMA7 TMED7 TMEM126B TMEM129 TMEM167A TMEM230 TMEM50B TMEM59 TMTC1 TOB1 TPD52L2 TRAM1 TRAPPC5 TSC22D1 TSPAN3 TUBA1B TUSC3 UBE2D3 UBE2R2 UBL3 UBXN6 UFM1 UNC5C UQCRB USP3 USP32 USP9X VDAC1 VPS4A VTI1B WBP1 WFS1 WSB1 XBP1 XIAP YTHDF3 ZBED11 ZFAND2B ZKSCAN1 ZMYM2 ZNF146 ZNF638 ZNF644 ZNF664
Column: media-3.xlsx-Sheet1-α_cells_MDA5_627_-_Ctrl_vs_CVB3_48_h

Genes (501): AACS ABAT ABL1 ACADVL ACTB ACTG1 ACVR1C ADAR ADCY1 ADCY2 AGAP1 AGO2 AGRN AHCY AHI1 ANKFY1 ANXA6 APMAP APOL2 APOL6 ARB2A ARCN1 ARFGAP1 ARL15 ARSI ASB1 ATP5IF1 ATP5MC2 ATP5ME ATP5MG ATP5PB ATP6V1H ATP9A ATRNL1 ATXN2 AZI2 B2M B3GAT1 BLTP2 BRD4 BRI3 BST2 BTN3A2 C19orf53 C1QL1 C4orf33 C6orf62 CACNA1D CACNA2D1 CADM3 CADPS CALCOCO2 CALD1 CALM3 CALR CAMK2N1 CARS2 CASTOR2 CBR1 CBX6 CCNB1IP1 CCNY CCT6A CD164 CD59 CD68 CD74 CDC42BPB CDH1 CDS2 CEACAM1 CEBPZ CERK CHD4 CHMP5 CIRBP CLCN3 CLCN4 CLN3 CLN8 CMPK2 CMTM4 CMTR1 CNOT11 CNP CNTN1 COMMD6 COPG1 COX20 COX7A2 COX7A2L CREG1 CRELD1 CTSA CTSB CTSL CTXN1 CUL3 CXorf38 DAB2IP DCAF7 DCDC1 DDB1 DDR1 DDX24 DDX60 DDX60L DIP2C DLG4 DNASE2 DNPEP DPH5 DPYSL2 DST DSTN DTX3L ECE1 ECHS1 EEF1A2 EEF1B2 EEF1G EEF2 EFNB1 EGR1 EIF1 EIF1B EIF2A EIF2AK2 EIF2S3 EIF3A EIF3D EIF3E EIF3F EIF3H EIF3L EIF4A2 EIF4B EIF4EBP2 ELL2 ENPP2 ENTPD6 EPCAM EPHX1 EPS8L3 EPSTI1 ERAP1 ERG28 ERO1B ESYT1 EVL EYS FARP1 FASN FKBP1B FOCAD GABARAP GABRB3 GDAP1 GDI2 GET1 GNAQ GNG10 GNS GOLGA7 GPAT4 GPR180 GPX4 GPX7 GRIA3 GRINA GRN GSE1 GSTK1 GTPBP1 GYG2 H1-0 H1-10 H2BC21 H3-3A HABP4 HADHA HECTD4 HELZ2 HERC5 HERC6 HEXA HIPK2 HM13 HNRNPUL1 HSD17B14 HSP90B1 HSPA5 HSPA8 HSPD1 HYOU1 IARS2 IDS IFI16 IFI27 IFI30 IFI35 IFI44 IFI44L IFI6 IFIH1 IFIT1 IFIT3 IFIT5 IFITM3 IFT57 IGF1R IMMP1L IMPDH2 INSR IP6K1 IRAK1 IRF7 IRF9 ISG15 ISG20 ITGA3 ITM2B ITM2C KCNMA1 KDELR2 KIF12 KIF5C KRT7 LAP3 LEPROTL1 LGALS3BP LGMN LIPA LONRF2 LRATD2 LRP11 LRP5 LRPPRC LRRC41 LY6E M6PR MACF1 MAFB MAGED1 MAGT1 MAP1B MAP2 MAP2K2 MAP2K6 MAP3K15 MAP6 MAPK3 MARCKSL1 MAX MDK MED29 MED8 MEGF8 METRN MGAT4B MIA3 MICOS10 MIF MOV10 MT-ATP6 MT-CYB MT-ND3 MT-ND4 MT-ND5 MTA1 MTSS2 MVB12B MX1 MYD88 MYDGF MYL6B NAPA NBEA NCBP2AS2 NCSTN NDEL1 NDUFA2 NDUFAB1 NDUFAF8 NDUFC2 NDUFV3 NECTIN2 NEU1 NFE2L1 NHEJ1 NLRC5 NMT1 NONO NOP53 NPDC1 NRXN1 NSA2 NSMF NT5C3A NT5DC2 NUB1 NUCB1 OAS1 OAS3 OAZ1 ODC1 OGFR OLA1 OPTN ORAI2 P4HA2 PABPC4 PAM PAPSS2 PARP10 PARP12 PARP14 PARP9 PATL1 PCMTD1 PDE4D PDIA3 PDIA6 PFN1 PGLS PGRMC2 PHF11 PHKA2 PHKB PI4KB PIK3AP1 PITRM1 PJA2 PLA1A PLEKHF2 PLSCR1 PLXND1 PML PNPT1 PNRC1 POLR2B PPIB PPM1K PPP1R15B PPP1R9B PPP2R5B PRAF2 PRDX5 PREPL PRKACA PRKD2 PRKDC PRPS1 PSD3 PSMB10 PSMB8 PSMB9 PSMD7 PSME1 PSMF1 PTPRF PTPRN2 PTPRS PYGO2 QARS1 RAB13 RAB22A RAB3B RAB4A RABGGTB RBCK1 RCN1 RETREG3 RFX3 RIGI RIMS2 RING1 RNF11 RNF19B RNF213 RNF43 RSAD2 RTRAF RUNDC3A RUSF1 S100A6 SAMD9 SAMHD1 SART1 SAT2 SCARB2 SEC11A SEC61A1 SELENOF SELENOH SEMA4B SERBP1 SERPINB9 SETD5 SGCD SH3BGRL SH3YL1 SHFL SHISA5 SHOC2 SIL1 SKI SLC12A7 SLC25A1 SLC25A4 SLC25A5 SLC25A6 SLC26A11 SLC37A4 SLC38A3 SLC7A2 SLC9D1 SMIM32 SND1 SOS2 SP100 SP110 SPATS2L SPINT2 SRP9 SRPRA SRSF5 SST ST6GAL1 STARD4 STARD5 STAT1 STAT2 STMN2 STX16 SUMO3 SWI5 TAP1 TAP2 TAPBP TARBP1 TCF25 TCN2 TDRD7 TENT5A TFRC TIMM10 TM9SF4 TMBIM1 TMEM62 TMSB10 TNFSF10 TOMM20 TOMM5 TPM1 TRAPPC1 TRAPPC4 TRIM14 TRIM21 TRIM25 TRIM26 TRIM5 TRIM56 TSR3 TTC3 TUBB3 TXLNA TXNL4A UBA7 UBC UBE2G2 UBE2L6 UBE4B UBL3 UFC1 UNC13A UNC50 UNC80 UNC93B1 UQCRB USF2 USP18 USP25 USP34 USP9X UTP6 VAT1 VPS39 VWA5B2 WDFY1 WDR13 WDR74 XAB2 YKT6 ZBTB46 ZC3H15 ZC3HAV1 ZCCHC2 ZFP36L2 ZNF821 ZNFX1
Column: media-3.xlsx-Sheet1-β_cells_MDA5_627_-_Ctrl_vs_IFNa_24_h

Genes (374): ABAT ACTG1 ADAR ADCY1 AGPAT1 AGRN AHCY ANAPC11 ANKFY1 ANXA6 APLP1 APMAP APOB APOL2 APOL6 ARHGEF10L ARL3 ARL6IP4 ARPC3 ARRDC3 ASB1 ATIC ATP5F1A ATP5F1B ATP5F1E ATP5MC2 ATP5ME ATP5MG ATP5PB ATP6V1H ATP9A B2M BBLN BST2 BTN3A2 C12orf57 C1QL1 C1orf122 C4orf33 C6orf62 CACNA2D1 CALR CAMK2N1 CAPN2 CASTOR2 CBX5 CBX6 CCNB1IP1 CD63 CD68 CD74 CDKN1C CEACAM1 CERK CHGA CHGB CHMP2A CHMP3 CHMP5 CHPF CIRBP CLN3 CLTA CMPK2 CMTM4 CMTR1 CNIH2 CNP CNTN1 COX4I1 COX7A2 COX7C COX8A CSDE1 CST3 CSTB CTSA CYP51A1 DCDC1 DDB1 DDR1 DDX60 DDX60L DHCR24 DHRS2 DNAJA1 DPH5 DPYSL2 DTX3L ECE1 EDIL3 EEF1A2 EEF1B2 EEF1G EEF2 EIF1 EIF1B EIF2AK2 EIF3E EIF3F EIF3H EIF3L EIF4A2 EIF4B EIF6 ENO1 ENO2 ENPP2 ENTPD6 EPCAM EPS8L3 EPSTI1 ERO1A EVA1B FAR1 FARP1 FASN FLYWCH2 FMR1 GABARAP GCG GCHFR GDI2 GNAQ GNB2 GNG4 GNS GPX4 GRINA GRIPAP1 GTPBP1 GTPBP2 H1-0 H2BC21 H3-3A HADHA HELZ2 HERC5 HERC6 HEXB HIGD2A HIPK2 HNRNPUL1 HOOK1 HPN HSD17B14 HSH2D HSP90AB1 HSPA8 HTRA1 HUWE1 IDS IFI30 IFI35 IFI44 IFI44L IFI6 IFIH1 IFIT1 IFIT3 IFIT5 ILRUN IMPDH2 INS INSM1 IRF9 ISG15 ISYNA1 ITM2C IWS1 JUNB KCNK16 KCNMA1 KLHDC8B KRT7 LAMP2 LAP3 LENG8 LEPROTL1 LGALS3BP LGMN LINGO1 LNPEP LONRF2 LRATD2 LY6E MAGED1 MAP1B MAP1LC3A MDK MDM4 MIF MLLT6 MMAB MOV10 MT-CYB MT-ND4L MTA1 MTCH1 MX1 MYD88 MYL6B MYO18A NAPA NBEA NCOA4 NDUFA13 NDUFA2 NDUFAF8 NDUFC2 NDUFS5 NEURL1 NFKBIZ NHERF1 NHP2 NHSL3 NOP53 NR3C1 NREP NRXN1 NSA2 NSMF NT5C3A NT5DC2 OAS1 OAS3 OAZ1 ODC1 OGFR OPTN ORAI2 OS9 PAPSS2 PARK7 PARP10 PARP12 PARP14 PARP9 PBXIP1 PCBD1 PCGF3 PCSK1N PCYOX1 PDIA3 PDIA5 PFDN5 PGLS PGRMC2 PHPT1 PLIN3 PLSCR1 PLXNA2 PML PNPT1 PNRC1 POLR1D POLR2L POM121 PPIB PPM1K PPT1 PRDX2 PRKD2 PSAP PSMB10 PSMB5 PSMB8 PSME1 PTPRN2 PTPRS QARS1 QPRT RAB13 RAB3B RAB4A RABGAP1L RABGGTB RACK1 RANBP3 RCAN2 RCN1 RFX3 RIGI RIPK1 RNASE4 RNASEK RNF213 RSAD2 RUNDC3A S100A6 SAMD9 SAMHD1 SAT2 SCARB2 SCG5 SCGN SEC11A SERF2 SERPINI1 SEZ6L2 SF3B3 SHFL SHISA5 SIL1 SLC12A7 SLC25A3 SLC25A6 SLC30A1 SLC7A2 SLC9D1 SMG5 SMIM32 SND1 SNX1 SOS2 SP100 SP110 SPATC1L SPATS2L SSR4 STAT1 STAT2 STX10 STX1A SUMO3 TAP1 TAP2 TAPBP TBCC TDRD7 TENT5A TIMM10 TIMM13 TIMP1 TMED3 TMEM62 TMSB10 TNFSF10 TOM1L1 TOMM20 TOMM7 TRIM14 TRIM21 TRIM25 TRIM56 TRIP12 TUBB3 TXNDC5 TXNL4A UBA52 UBA7 UBE2L6 UFC1 UNC93B1 UQCRB USF2 USP18 USP25 VAT1 VWA5B2 WASHC4 WDR13 WFDC2 WSB2 XAB2 XIAP XKR7 YKT6 YWHAQ ZC3HAV1 ZCCHC2 ZFAND3 ZNF638 ZSCAN18
Column: media-3.xlsx-Sheet1-β_cells_MDA5_627_-_Ctrl_vs_IFNa_48_h

Genes (117): ABHD16A ACTG1 ADAR AKAP11 AMPD2 ARPP19 ATP5IF1 ATP5MC2 ATP6V1G1 BASP1 BEX1 BEX2 BUB3 C19orf53 CALCOCO2 CAMK2N1 CCNDBP1 CD81 CD99 CFL1 CHAMP1 CIC COG1 COMMD7 COX4I1 DCAF7 DCAKD DIP2C DMAC2L DNAJC5 EGR1 EPM2AIP1 ERGIC2 ESYT1 F10 FFAR1 FUS GRIPAP1 GRSF1 GTF2A2 H2AJ HAX1 HEXB HSP90AB1 HUWE1 IARS2 IDI1 INTS14 IRAK1 ISCU ITGA3 JAZF1 JUP KIF12 KRT18 LENG8 M6PR MAGED2 MMP24OS MT-CO2 MYDGF MYH14 NDUFB11 NDUFC2 NEU1 NONO NRSN2 OTUB1 OTUD5 PGF PHF6 PIP4P2 PLP2 PNRC1 POLR1D PRDX6 PSMD13 PSMF1 PTMS RABL6 RAD23A RNF167 RNF208 RNH1 ROCK1 RTRAF SCFD1 SEC62 SEPHS2 SERF2 SERPINF2 SGTA SMAD2 SNRPN SPCS1 SRP9 SRPRA SRSF5 STX1A TBL1X TIMM17B TMEM181 TPM1 TRIM9 TSR3 TUBGCP2 UBA52 UBE2D3 UFM1 VKORC1 WDFY3 WDR74 WNK1 XBP1 ZC3H15 ZDHHC5 ZNF821
Column: media-3.xlsx-Sheet1-β_cells_MDA5_627_-_Ctrl_vs_poly_I_C_24_h

Genes (166): ACTB ADCY2 AGMAT AGPAT1 AKIRIN1 AMPD2 ANKRD11 AP1S1 ARHGAP35 ARL6IP4 ARL6IP5 ARMCX3 ATP5IF1 ATP5PB ATP6AP2 ATP6V0E1 ATP9A BEX4 BPNT1 BPNT2 BSG BTBD1 C11orf71 CACNA2D1 CALM1 CALM2 CCT6A CD63 CERKL CHCHD7 CHM CLK1 CLPTM1L CMTM6 DENND2A DNMT3A EEF2 EIF1 EIF1B EIF3H EIF3J EIF3L EIF4A1 EIF4A2 EIF6 EMC10 EMC7 ENO2 EPCAM EPM2AIP1 ERLEC1 ESD FDFT1 FGD4 FNDC3A GCG GNAI2 GOLM2 GOLPH3 GRIPAP1 H1-10 HACD3 HADHB HIPK3 HNRNPH2 HOOK1 HSP90AA1 HSP90B1 HSPA5 HSPA8 ID1 IER2 IFNAR1 ISCU ITFG1 JUND KDELR2 KIF12 KLHL21 KRTCAP2 LENG8 LINGO1 LMAN1 LRPAP1 MAL2 MAN1A1 MANSC1 MAP2K2 MAP9 MAPK3 MARCHF8 MARCKS MEST MLLT6 MMGT1 MORF4L2 MT-ATP6 MT-ND5 MTCH1 MUL1 MYH14 MYO18A NDFIP1 NDUFA5 NME2 NME3 NPC2 OAZ1 OCIAD1 OTUB1 PAFAH1B2 PCSK1N PDIA3 PLPPR5 PLS3 PRDX4 PRKAR1A PSMB5 PSMC3 PSMD10 PTMS RAB1A RAB2A RCN1 REEP5 RNF11 SCD SDF4 SEC24D SERF2 SERINC1 SH3GLB1 SLC25A5 SLC2A13 SLC30A8 SLC39A14 SNRPB2 SNX3 SPCS1 SPTBN4 SRP9 SSR3 SST STK25 TAX1BP1 TBC1D9B TIAL1 TM9SF2 TOB1 TPRG1L TRAM1 TSPAN3 TSPAN7 TUBA1B TUBB3 TUSC3 TXNDC17 UBE2D3 UBL3 VAMP2 VLDLR WSB1 XBP1 ZMAT2 ZNF146 ZNF638
Column: media-3.xlsx-Sheet1-β_cells_MDA5_627_-_Ctrl_vs_poly_I_C_48_h

Genes (139): ABL1 ANO9 AP1G2 ARGLU1 ASCC3 ASXL1 ATP5F1B ATP5MG BAZ2B BCAR1 BEX3 BPTF C2CD5 CADM1 CADPS CALCOCO2 CCNL2 CCSER1 CDK5RAP3 CHD4 CHD7 CHGB CIRBP COA3 COL18A1 COPG1 COX7A2 CPE CREBZF CSNK1E CSTB CTBP2 DDX17 DYNC1I2 EML6 EPS8L2 FAM199X FBRSL1 FBXW7 FMNL2 FUNDC1 FUS GALNT1 GCG GIPR GON4L GRIK2 HOOK3 HSP90AB1 HSPA4 HSPA5 IGSF9B JAZF1 KCNJ6 KIF12 LENG8 LMAN1 LSM7 LUC7L LUC7L2 LUC7L3 MAB21L4 MAGED2 MIF MINDY2 MLXIPL MT-CO1 MT-CO2 MT-CO3 MT-CYB MT-ND3 MT-ND4 MT-ND6 MTCL3 MTMR12 MYO18A MYO1C NCBP1 NF1 NKX2-2 NONO PAPOLA PATJ PCGF3 PIK3C2B PILRB PLCB4 PNISR PRPF38A PRPS1 PSMB4 RABAC1 RBM28 RBM6 RGL2 RNH1 RSRP1 RTN3 RTRAF SCGN SETD5 SLC25A1 SLC6A4 SMAD2 SMPD1 SNRPN SPG7 SRM SRPRA SRSF4 SRSF8 SSBP4 STX1A SUGP2 SYT13 TBL1X TERF2IP TMEM178B TMEM37 TRAPPC5 TSPAN3 TTC14 TTC3 TTLL3 TUBGCP2 TUT4 USP34 VPS13B VPS52 WDR17 WDR74 WNK1 WSB1 ZNF195 ZNF337 ZNF638 ZNF655 ZNF821 ZRANB2
Column: media-3.xlsx-Sheet1-β_cells_MDA5_627_-_Ctrl_vs_CVB3_24_h

Genes (222): ACADVL ACTB ACTR10 ACTR2 ACVR1C ADAM10 AGPAT1 AKIRIN1 AMIGO2 AMPD2 APP ARHGEF10L ARL6IP4 ARL6IP5 ARMCX3 ASCC3 ATP2B1 ATP5MK ATP5PB ATP6AP2 ATRNL1 BEX3 BPNT1 BRD3 BTBD1 C12orf75 CACNA2D1 CAND1 CANX CASD1 CASK CCNG1 CCNY CCT6A CD46 CDC42BPA CDC50A CEBPZOS CIRBP COA3 COMMD7 CPD CPSF2 CSDE1 CUL4B CYCS CYP51A1 DCAF10 DCAF16 DCDC1 DENND4C DNAJA1 DNAJB9 DNM2 DPH3 DSP EIF1 EIF1B EIF2A EIF2S3 EIF4A2 EIF6 ELL2 ENO2 EPCAM ERLEC1 ERO1B ESD FAM3C FNDC3A GCG GFPT1 GNS GOLM2 GRIPAP1 GTF2E2 GTF2H5 HIPK3 HMGCR HMGN3 HNRNPA2B1 HSP90AA1 HSP90AB1 HSP90B1 HSPA1B HSPA5 IFNAR1 IMP4 IRAK1 ISCU ITFG1 KCMF1 KIF5B KLHL24 KLHL42 KRABD2 LAPTM4A LINGO1 MAL2 MAN1A1 MAN2A1 MAPK1 MAPK1IP1L MAPRE1 MEST METTL23 MGAT4A MIMS2 MINK1 MMGT1 MORF4L2 MT-ATP6 MT-CYB MT-ND1 MT-ND2 MT-ND4 MT-ND5 MXRA7 MYO3A NDUFA5 NECTIN2 NIPSNAP1 NOP10 NPC2 NRXN1 NUFIP2 NUS1 OCIAD1 PAM PARM1 PCSK1N PDIA3 PFN2 PGRMC2 PICALM PIKFYVE PJA2 PLPPR5 PLXNC1 PPDPF PPP3R1 PRAF2 PRDX3 PSMA2 PSMD10 PSME4 PTMS QPRT RAB10 RAB1A RAB2A RABGGTB RANBP3 RAP1A RBBP6 RCN1 REEP5 RFK RLIM RNF11 RRAGD RTN4RL1 RTRAF SCD SCG3 SEC24D SENP6 SESTD1 SGCD SH3GLB1 SH3YL1 SLC25A11 SLC25A46 SLC25A5 SLC30A8 SLC30A9 SMIM10L1 SMIM30 SNRPB2 SNX1 SNX3 SPG21 SSR3 SST SSX2IP STMP1 STT3B TAX1BP1 TBL1XR1 TCEAL8 TERF2IP TGFBR1 TIMCC TM9SF3 TMEM167A TMEM183A TMEM230 TNPO3 TPM1 TRAM1 TSC22D1 TSPAN3 TSPAN7 TUSC3 TUT4 UBE2D3 UBE2Q2 UBE2R2 UBL3 UBQLN2 UFM1 UQCR11 VLDLR VPS54 XBP1 YTHDF3 ZFAND2B ZNF146 ZNF638 ZNF644 ZNF711 ZNF841
Column: media-3.xlsx-Sheet1-β_cells_MDA5_627_-_Ctrl_vs_CVB3_48_h

Paper: PMC12776413 (part 5 of 14)
